Paper: PMC9208280
Source: Rummagene, which extracts columns of genes from supplementary tables. Genes are given as human symbols even where the study used another organism, and not in the table's order.

Column: DataSheet1.docx-9-Genes
Caption: Click here for additional data file
Genes (28): ABCB1, ALDH3A1, APC, CCND1, CYP2C19, CYP2C8, CYP2E1, DLG5, EGFR, FLT4, FPGS, HBB, IL11, KDR, KLC1, KRAS, PDGFRA, PIK3R2, PTEN, PTPRC, SELE, TP53, UBA3, UMPS, VEGFA, WNT5B, XRCC1, XRCC3

Column: DataSheet1.docx-9-Genes_1
Caption: Click here for additional data file
Genes (28): ABCC5, ABCG1, ALCAM, BIRC5, CYP2A6, DPYD, DPYS, DTYMK, ENOSF1, EXO1, FLT3, GNAS, HLA-G, IL6R, IRS1, MET, NAE1, NOS1, PERP, REV3L, SHMT1, SLCO1B1, TEK, TMEM167A, TOP2A, TSHB, TYMP, XRCC4

Column: DataSheet1.docx-9-Genes_2
Caption: Click here for additional data file
Genes (27): ABCC4, ABCG2, BDNF, CBLB, CCNK, CDKN1A, CHN2, CYP19A1, CYP1B1, CYP3A4, ERCC1, FGFR4, FLT1, FOXO1, GSTP1, HSPA5, IL2RA, KIT, MEGF11, MET, MTHFR, MUC2, NOS3, PDGFRB, PIK3CA, SAE1, TP53AIP1

Column: DataSheet1.docx-9-Genes_3
Caption: Click here for additional data file
Genes (26): ATM, AURKA, BRAF, CBR1, CBR3, CDC25C, DKK1, ERBB2, FAS, HMMR, IGFBP3, INSR, ITGAL, LGR5, MST1R, NQO1, NT5C1A, PARD3B, PON1, RBX1, RGS5, ROS1, SMAD4, TPT1, UBA2, YES1
